Gene lists read by software from the paper's tables and supplementary files (Rummagene). Names were converted to human gene symbols, whatever the organism studied; row order is not kept.

Genes (518): ABCA13, ABCB1, ACAP1, ACE, ACTL9, ADAM21, ADAMTS17, ADCY10, ADGB, ADGRE1, ADGRF4, AEBP1, AHNAK2, AIP, AKR1A1, AKR1C1, AKR7A3, ALDH3B2, ANKLE1, ANKRD13B, ANKRD33, ANKRD36, ANO1, ANO2, ANO9, APBA3, APOBR, APOH, ARHGAP45, ARHGAP8, ARHGEF10, ARHGEF10L, ARHGEF16, ARHGEF18, ARHGEF25, ARHGEF28, ARSG, ASS1, ATL2, ATP12A, ATP1A4, ATP4A, ATP5PB, ATP6AP1, ATP6V0A4, AURKB, AXL, BACE1, BAIAP2L1, BCAR1, BCL9L, BDKRB2, BTBD2, BUD13, C11orf96, C1QTNF9B, C22orf42, C2orf80, C6orf132, C6orf15, CABP7, CACNA1H, CAD, CAMK1G, CAND2, CAPN10, CAPN15, CARMIL1, CCDC106, CCDC136, CCDC144A, CCDC154, CCDC160, CCDC57, CCDC71, CD163L1, CD5, CDC16, CDHR1, CELSR1, CEP164, CEP55, CEP68, CEP97, CERS5, CFHR1, CHD5, CIMAP1D, CLCN1, CNGB1, CNTNAP4, COBLL1, COG1, COL18A1, COL4A3, CPAMD8, CPN2, CPS1, CPZ, CR1, CREB3L2, CRYGB, CSAG1, CSF2RB, CUBN, CYP2A6, CYP2A7, CYP2E1, CYP2F1, CYP4F11, DBH, DCP1A, DEF8, DEFB108B, DGKZ, DLEC1, DMBT1, DNAAF8, DNAH1, DNAH10, DNAH11, DNAH9, DNPEP, DOCK5, DOK6, DPP6, DRC2, DRC4, DSG2, DSTYK, DTX1, DUOX1, DUOX2, EBLN1, ECHDC3, EEF2K, EHHADH, EHMT1, EMC1, EMILIN1, EML6, ENGASE, ENTPD8, EP400, EPHB3, ERVV-2, EVC, EXPH5, FAHD2B, FAM120B, FAM161A, FAM20C, FAT2, FBLN2, FCRL5, FGD3, FGD5, FILIP1, FLG, FOXJ3, FRAS1, FRMD4B, FRS3, FRY, FSIP2, GARIN4, GASK1A, GLIS3, GOLGA8K, GOLGA8T, GON4L, GPC1, GPR146, GPR152, GRHPR, GRID2, GRIK3, GRIN2D, GTF2H3, GUCA2B, GYG2, GZMM, H1-1, H2BC1, H6PD, HAVCR1, HCN3, HEATR1, HEG1, HEXD, HHIPL2, HHLA1, HIF3A, HIVEP3, HK2, HLA-DQA1, HLA-DQB1, HPS1, HRNR, HVCN1, IFI30, IFNL4, IGF2R, IGSF10, IL17RC, IL17RE, IQCN, ITGA8, ITIH1, ITIH4, ITPRIPL1, JAML, KANK4, KDM4E, KIAA1217, KIAA1614, KIF1C, KIF23, KIF26A, KIF7, KLK1, KLK3, KRABD3, KRTAP10-6, LAMC3, LAYN, LCE1E, LGALS9, LILRA4, LILRA6, LILRB4, LLGL1, LOXL3, LPA, LPCAT1, LPP, LRRC37A, LRRK1, LRSAM1, LTBP1, MAGEA4, MAGEB16, MAK16, MAP1S, MAST1, MAST2, MC1R, MCHR1, MEFV, MERTK, METRNL, MGAT1, MICALL2, MOB2, MOCOS, MOV10L1, MRGPRX3, MRGPRX4, MROH2B, MROH7, MS4A4A, MSGN1, MSH6, MTCL1, MTHFD2L, MTMR7, MTR, MTUS1, MUC12, MUC17, MUC2, MUC4, MUC5B, MYO1C, MYO1H, MYO5C, MYO9B, NACAD, NBPF15, NCKAP5, NDRG4, NECTIN2, NEIL3, NFYC, NIBAN1, NLRP13, NOP53, NPC1, NPIPB6, NQO2, NRAP, NT5E, NUDT22, NUP153, OBSCN, ODF2, OGFR, OR10G4, OR10P1, OR1B1, OR1E2, OR2A14, OR2AG1, OR2AG2, OR2C1, OR2F1, OR2J2, OR2L8, OR2T11, OR2T3, OR2T33, OR4C16, OR4D10, OR51B2, OR51B5, OR52D1, OR52H1, OR52L1, OR5L1, OR6T1, OR8U3, OSGIN1, OSTF1, P2RX6, PABPC1L, PCDHA11, PCDHA12, PCDHA8, PCDHB10, PCDHB15, PCDHB5, PCDHGB1, PCNX3, PDZD2, PERM1, PEX14, PGGHG, PIAS4, PIF1, PIGQ, PLIN4, PLIN5, PLPBP, PLXNA4, PNPLA7, POGK, PPM1J, PPP1R26, PPP1R3G, PRAMEF1, PRAMEF2, PRAMEF4, PRDM2, PROZ, PRR21, PRR5-ARHGAP8, PSG11, PSMD13, PTER, PTPN13, PTPN22, PTPN23, PTPRB, PTPRG, PTPRH, PYDC2, PYROXD2, QPRT, R3HCC1, RAB17, RAD23B, RAG1, RANBP2, RASGRP3, RASGRP4, RAVER1, RBMXL3, RECK, RFX8, RGL3, RGS3, RIF1, RIPOR3, RNF17, RNF5, RPS24, RRP1B, RSPO2, RUFY4, RYR1, SAA2, SCARB1, SCN5A, SCUBE1, SDCBP2, SERPINB3, SEZ6, SFTPD, SH3TC1, SHKBP1, SHROOM2, SIGLEC5, SLC14A1, SLC16A6, SLC16A8, SLC17A9, SLC1A7, SLC22A12, SLC25A26, SLC28A1, SLC2A9, SLC35E4, SLC40A1, SLC45A1, SLC45A4, SLC46A3, SLC4A2, SLC8A3, SLC9A3, SMCHD1, SMCO2, SMG7, SMOX, SNTG2, SNX27, SOCS5, SORBS2, SP140L, SPRN, SPTBN2, SRD5A1, ST14, ST6GALNAC1, STK32C, STPG1, STX1A, SUN1, SWAP70, TAF1B, TAOK2, TATDN2, TBC1D10C, TBC1D26, TBC1D9B, TBX1, TCERG1, TECTA, TENM3, TEX101, TGFBRAP1, TGIF1, THBS1, THOC5, THSD7B, TLK2, TMEM165, TMEM198, TMEM221, TMEM25, TMEM270, TMEM43, TMEM63C, TMTC4, TNFRSF17, TNFRSF19, TNKS, TNS1, TOGARAM2, TRAF5, TRHDE, TRIM50, TRIM64C, TRIM74, TRIOBP, TRNT1, TTN, TUBA3D, TUBB3, TUBD1, TUBGCP6, TULP3, TYW1, UBASH3B, UBR4, UGT1A4, UNC45A, UNC5B, USF3, USP34, UVSSA, VN1R2, VPS11, WDR38, WDR43, WDR81, WDR90, WHRN, XCL1, ZBED4, ZBTB35, ZBTB47, ZC3H12C, ZNF214, ZNF285, ZNF440, ZNF469, ZNF479, ZNF534, ZNF554, ZNF567, ZNF592, ZNF598, ZNF628, ZNF71, ZNF76, ZNF804A, ZSCAN4, ZZEF1
Column: NIHMS1587522-supplement-SuppTable8.xlsx-gnomAD_model_NGG-Unnamed_2
Caption: (MNVs), a newly emerging category of sequence variants associated with disease9,10 (also see: https://www.biorxiv.org/content/10.1101/573378v1) (**Supplementary Table 8**)

Genes (509): ABCA13, ABCB1, ACAP1, ACE, ACTL9, ADAM21, ADAMTS17, ADCY10, ADGB, ADGRE1, ADGRF4, AEBP1, AHNAK2, AIP, AKR1A1, AKR1C1, AKR7A3, ALDH3B2, ANKLE1, ANKRD13B, ANKRD33, ANKRD36, ANO1, ANO2, ANO9, APBA3, APOBR, APOH, ARHGAP45, ARHGAP8, ARHGEF10, ARHGEF10L, ARHGEF16, ARHGEF18, ARHGEF25, ARHGEF28, ARSG, ASS1, ATL2, ATP12A, ATP1A4, ATP4A, ATP5PB, ATP6AP1, ATP6V0A4, AURKB, AXL, BACE1, BAIAP2L1, BCAR1, BCL9L, BDKRB2, BTBD2, BUD13, C11orf96, C1QTNF9B, C22orf42, C2orf80, C6orf132, C6orf15, CABP7, CACNA1H, CAD, CAMK1G, CAND2, CAPN10, CAPN15, CARMIL1, CCDC106, CCDC136, CCDC144A, CCDC154, CCDC160, CCDC57, CCDC71, CD163L1, CD5, CDC16, CDHR1, CELSR1, CEP164, CEP55, CEP68, CEP97, CERS5, CFHR1, CHD5, CIMAP1D, CLCN1, CNGB1, CNTNAP4, COBLL1, COG1, COL18A1, COL4A3, CPAMD8, CPN2, CPS1, CPZ, CR1, CREB3L2, CROCC2, CRYGB, CSAG1, CSF2RB, CUBN, CYP2A6, CYP2A7, CYP2E1, CYP2F1, CYP4F11, DBH, DEF8, DEFB108B, DGKZ, DLEC1, DMBT1, DNAAF8, DNAH1, DNAH10, DNAH11, DNAH9, DNPEP, DOCK5, DOK6, DPP6, DRC2, DRC4, DSG2, DSTYK, DTX1, DUOX1, DUOX2, EBLN1, ECHDC3, EEF2K, EHHADH, EHMT1, EMC1, EMILIN1, EML6, ENGASE, ENTPD8, EP400, EPHB3, ERVV-2, EVC, EXPH5, FAHD2B, FAM120B, FAM161A, FAM20C, FAT2, FBLN2, FCRL5, FGD3, FGD5, FILIP1, FLG, FOXJ3, FRAS1, FRMD4B, FRS3, FRY, FSIP2, GARIN4, GASK1A, GLIS3, GOLGA8K, GOLGA8T, GON4L, GPC1, GPR146, GPR152, GRHPR, GRID2, GRIK3, GRIN2D, GTF2H3, GUCA2B, GYG2, GZMM, H1-1, H2BC1, H6PD, HAVCR1, HCN3, HEATR1, HEG1, HEXD, HHIPL2, HHLA1, HIF3A, HIVEP3, HK2, HLA-DQA1, HLA-DQB1, HPS1, HRNR, HVCN1, IFI30, IFNL4, IGF2R, IGSF10, IL17RC, IL17RE, IQCN, ITGA8, ITIH1, ITIH4, ITPRIPL1, JAML, KANK4, KDM4E, KIAA1217, KIAA1614, KIF1C, KIF23, KIF26A, KIF7, KLK1, KLK3, KRABD3, KRTAP10-6, LAMC3, LAYN, LCE1E, LGALS9, LILRA4, LILRA6, LILRB4, LLGL1, LORICRIN, LOXL3, LPA, LPCAT1, LPP, LRRC37A, LRRK1, LRSAM1, LTBP1, MAGEA4, MAGEB16, MAK16, MAP1S, MAST1, MAST2, MC1R, MCHR1, MEFV, MERTK, METRNL, MGAT1, MICALL2, MOB2, MOCOS, MOV10L1, MRGPRX3, MRGPRX4, MROH2B, MROH7, MS4A4A, MSGN1, MSH6, MTCL1, MTHFD2L, MTMR7, MTR, MTUS1, MUC12, MUC17, MUC2, MUC4, MUC5B, MYO1C, MYO1H, MYO5C, MYO9B, NACAD, NCKAP5, NDRG4, NECTIN2, NEIL3, NFYC, NIBAN1, NLRP13, NOP53, NPC1, NPIPB6, NQO2, NRAP, NT5E, NUDT22, NUP153, OBSCN, ODF2, OGFR, OR10G4, OR10P1, OR1E2, OR2A14, OR2AG2, OR2C1, OR2F1, OR2J2, OR2T3, OR2T33, OR4D10, OR52D1, OR52H1, OR52L1, OR6T1, OSGIN1, OSTF1, P2RX6, PABPC1L, PCDHA11, PCDHA12, PCDHA8, PCDHB10, PCDHB15, PCDHB5, PCDHGB1, PCNX3, PDZD2, PERM1, PEX14, PGGHG, PIAS4, PIF1, PIGQ, PLIN4, PLIN5, PLPBP, PLXNA4, PNPLA7, POGK, PPM1J, PPP1R26, PPP1R3G, PRAMEF1, PRAMEF2, PRAMEF4, PRDM2, PROZ, PRR36, PRR5-ARHGAP8, PSG11, PSMD13, PTER, PTPN13, PTPN22, PTPN23, PTPRB, PTPRG, PTPRH, PYDC2, PYROXD2, QPRT, R3HCC1, RAB17, RAD23B, RAG1, RANBP2, RASGRP3, RASGRP4, RAVER1, RBMXL3, RECK, RFX8, RGL3, RGS3, RIF1, RIPOR3, RNF17, RNF5, RPS24, RRP1B, RSPO2, RUFY4, RYR1, SAA2, SCARB1, SCN5A, SCUBE1, SDCBP2, SERPINB3, SEZ6, SFTPD, SH3TC1, SHKBP1, SHROOM2, SIGLEC5, SLC14A1, SLC16A6, SLC16A8, SLC17A9, SLC1A7, SLC22A12, SLC25A26, SLC28A1, SLC2A9, SLC35E4, SLC40A1, SLC45A1, SLC45A4, SLC46A3, SLC4A2, SLC8A3, SLC9A3, SMCHD1, SMCO2, SMG7, SMIM28, SMOX, SNTG2, SNX27, SOCS5, SORBS2, SP140L, SPRN, SPTBN2, SRD5A1, ST14, ST6GALNAC1, STK32C, STPG1, STX1A, SUN1, SWAP70, TAF1B, TAOK2, TATDN2, TBC1D10C, TBC1D26, TBC1D9B, TBX1, TCERG1, TECTA, TENM3, TEX101, TGFBRAP1, TGIF1, THBS1, THOC5, THSD7B, TLK2, TMEM165, TMEM198, TMEM221, TMEM25, TMEM270, TMEM43, TMEM63C, TMTC4, TNFRSF17, TNFRSF19, TNKS, TNS1, TOGARAM2, TRAF5, TRHDE, TRIM50, TRIM64C, TRIM74, TRIOBP, TRNT1, TTN, TUBA3D, TUBD1, TUBGCP6, TULP3, TYW1, UBASH3B, UBR4, UGT1A4, UNC45A, UNC5B, USF3, USP34, UVSSA, VN1R2, VPS11, WDR38, WDR43, WDR81, WDR90, WHRN, XCL1, ZBED4, ZBTB35, ZBTB47, ZC3H12C, ZNF214, ZNF285, ZNF440, ZNF469, ZNF479, ZNF534, ZNF554, ZNF567, ZNF592, ZNF598, ZNF628, ZNF71, ZNF76, ZNF804A, ZSCAN4, ZZEF1
Column: NIHMS1587522-supplement-SuppTable8.xlsx-gnomAD_model_NGG-Unnamed_3
Caption: (MNVs), a newly emerging category of sequence variants associated with disease9,10 (also see: https://www.biorxiv.org/content/10.1101/573378v1) (**Supplementary Table 8**)

Genes (531): ABAT, ABCA10, ABCA13, ABCB1, ACE, ADAM29, ADAMTS4, ADAMTSL1, ADGRG6, ADGRL3, ADNP2, ADRA1A, AEBP1, AFP, AGBL1, AGO1, AGTR1, AHNAK2, AIP, AK5, AKAP6, AKR1C1, AKR1E2, ALAS1, ALDH3B1, ALOX12, AMACR, ANK2, ANKLE1, ANKRD34B, ANKRD36, ANO8, ANO9, APBB3, APOBR, AQP1, ARHGAP23, ARHGAP42, ARHGAP45, ARHGAP8, ARID3A, ARL11, ASAH2B, ATAD3B, ATF6, ATG10, ATP2B4, ATP5PB, ATP6V0A4, AURKB, AVL9, BACE1, BANK1, BCL2L13, BCL9L, BTNL8, BUD13, C1QTNF9B, C22orf31, C2orf80, C4orf17, C6orf15, CACNA1H, CAMK1G, CAPN10, CARMIL1, CATSPERH, CCDC144A, CCDC160, CCDC27, CCDC66, CD207, CD300A, CD300LF, CDC16, CDH12, CDH2, CDK10, CDKN2AIP, CELSR1, CEP164, CEP250, CEP55, CFAP54, CFAP74, CFB, CGN, CHD8, CHL1, CHRFAM7A, CHTF18, CLCA2, CLCN1, CLCNKB, CMPK2, CNGB1, COL18A1, CPO, CPS1, CR1, CRACD, CREB3L2, CRYGB, CSAG1, CSF2RB, CSF3R, CST5, CTBP2, CUX1, CWF19L1, CX3CR1, CYP11B2, CYP1B1, CYP21A2, CYP2A13, CYP2D6, CYP2E1, CYP4F11, DCP1A, DDHD2, DDX1, DDX43, DHCR7, DLC1, DMTF1, DNAH10, DNAH11, DNAH9, DNHD1, DOCK5, DPP6, DRC2, DSPP, DTX2, DUOX1, DYNC2I1, E4F1, EEF2K, EIF2AK4, EML6, ENGASE, ENPP3, ENTPD8, EP400, EPHA1, EPHA8, EPHX1, ERLEC1, FAHD2B, FAM111A, FAM120B, FAM149A, FAM161A, FAT2, FAT3, FBLN1, FBLN2, FBXO24, FCGR2A, FGD3, FILIP1, FLG, FMN1, FMO2, FOLR1, FRAS1, FRY, FSIP1, FUT2, FXYD5, GASK1A, GLI2, GM2A, GOLGA6L2, GPR85, GRID2, GRIK3, GUCA1C, GUCA2B, H6PD, HAVCR1, HHIPL2, HHLA1, HIF3A, HIVEP2, HK2, HLA-DRA, HMCN1, HP, HPS1, HSD17B4, IFT81, IGF2R, IGFN1, IGHMBP2, IGSF3, IL13, IL16, IL17RC, IL20RA, INVS, IRAK1BP1, ITGA8, ITPRID1, ITPRIPL1, JAKMIP3, KANK4, KCNA7, KCNAB2, KDM4E, KIAA1217, KIF1C, KIF23, KIF26A, KIF4A, KIF6, KLHL24, KLK3, KLRC3, KRT36, KRT7, KRTAP4-16, LCE1D, LILRA1, LILRA4, LILRB1, LILRB2, LILRB4, LPP, LRRC27, LRRC37A, LRRK1, MAGEA4, MAGED2, MASP2, MAST2, MCCC2, MCHR1, MED13, MERTK, MFSD6, MGA, MGAT1, MIA2, MICALL2, MINDY4, MIOS, MOCOS, MORN1, MROH7, MRPL22, MRPS31, MSH3, MUC16, MUC17, MUC22, MUC4, MUC5B, MX1, MYBPC1, MYG1, MYO1H, NAPEPLD, NAT10, NBPF1, NBPF15, NBR1, NEB, NEBL, NECTIN2, NEIL2, NF1, NIN, NLRP13, NPC1, NPIPA7, NQO2, NRAP, NT5E, NUDT22, NUTM2E, OBSCN, ODF2, OGFR, OR10A6, OR10P1, OR14I1, OR1M1, OR2C1, OR2L8, OR2M3, OR2T12, OR2T3, OR4C16, OR4D10, OR4S1, OR51B2, OR51B5, OR52H1, OR52L1, OR5F1, OR5J2, OR5L1, OR6B2, OR6T1, OR8B4, OR8U1, PABPC1L, PARP3, PCDHA12, PCDHA8, PCDHB10, PCDHB15, PCK1, PCM1, PCNT, PCNX3, PDE2A, PDLIM2, PDZD2, PER3, PERM1, PGGHG, PHF11, PIWIL3, PKD1L2, PKDREJ, PKHD1L1, PLCB3, PLCB4, PLEC, PLEKHH1, PLOD1, PLXNA3, PLXNA4, PNPLA7, POGK, POLRMT, POSTN, POTEH, POTEI, POTEM, POU2F3, PPFIA1, PPP1R26, PRAMEF1, PRAMEF2, PRAMEF4, PRELID1, PREX2, PRKCZ, PRKD2, PRKX, PRMT2IP, PROSER1, PRR21, PRR5-ARHGAP8, PSG5, PSMD13, PTER, PTPN13, PTPN22, PTPN23, PTPRG, PTPRK, PYDC2, PYROXD2, QPRT, QRICH2, QSOX1, R3HCC1, RAD23B, RFX8, RGL4, RGS12, RGS3, RHBDD2, RIF1, RIPOR3, RNF17, RNF32, RNF5, RPGRIP1, RREB1, RYR3, SAA2, SAA4, SACK1H, SACM1L, SBK2, SBSPON, SCARB1, SCFD2, SCGB1C1, SCN5A, SCN9A, SDHAF4, SDK1, SDR9C7, SEC24B, SERPINB4, SHKBP1, SIGLEC5, SIRPA, SIRPG, SLC1A7, SLC2A9, SLC40A1, SLC45A1, SLC46A3, SLC5A12, SLC6A5, SLC8A3, SMCHD1, SMCO2, SMCO3, SMG7, SMG8, SNTG2, SP140L, SPANXN3, SPATA31A3, SPEG, SPINT1, SPMIP8, SPPL2C, SPTLC3, SRD5A1, SSX2IP, STPG1, STRC, SUCO, SUN1, SWAP70, SWT1, SYNE2, SYNJ1, TANC1, TAOK2, TATDN2, TBC1D10C, TBC1D2, TBC1D26, TBC1D31, TBC1D32, TCOF1, TEK, TEX101, THAP3, THEM5, THSD7B, TIE1, TLK2, TMCO4, TMED3, TMEM132C, TMTC4, TNFRSF17, TOGARAM2, TPM1, TRAF5, TRAPPC11, TRAPPC8, TRIM29, TRIM37, TRIOBP, TRIP4, TRPM1, TRPM2, TSC22D1, TSPYL2, TSSK2, TTC27, TTYH2, TUB, TUBA3D, TUBA3E, TUBGCP6, TXNDC2, TYW1, UBR4, UGT2B7, UGT8, UNC45A, USF3, UVSSA, VAMP8, VASN, VNN2, VPS11, VRK1, WDR11, WDR25, WDR38, WFS1, WHRN, WNK1, WSCD1, WWC1, WWP2, XAGE5, XRRA1, ZBED4, ZBTB35, ZFAT, ZFHX4, ZNF214, ZNF224, ZNF285, ZNF423, ZNF440, ZNF442, ZNF460, ZNF469, ZNF527, ZNF554, ZNF557, ZNF561, ZNF567, ZNF568, ZNF598, ZNF701, ZNF717, ZNF749, ZNF76, ZNF775, ZNF85, ZNF852, ZNF860, ZNF99, ZSCAN20
Column: NIHMS1587522-supplement-SuppTable8.xlsx-gnomAD_model_NGA-Unnamed_2
Caption: (MNVs), a newly emerging category of sequence variants associated with disease9,10 (also see: https://www.biorxiv.org/content/10.1101/573378v1) (**Supplementary Table 8**)

Genes (516): ABAT, ABCA10, ABCA13, ABCB1, ACE, ADAM29, ADAMTS4, ADAMTSL1, ADGRG6, ADGRL3, ADNP2, ADRA1A, AEBP1, AFP, AGO1, AGTR1, AHNAK2, AIP, AK5, AKAP6, AKR1C1, AKR1E2, ALAS1, ALDH3B1, ALOX12, AMACR, ANK2, ANKLE1, ANKRD34B, ANKRD36, ANO8, ANO9, APBB3, APOBR, ARHGAP42, ARHGAP45, ARHGAP8, ARID3A, ARL11, ATAD3B, ATF6, ATG10, ATP2B4, ATP5PB, ATP6V0A4, AURKB, AVL9, BACE1, BANK1, BCL2L13, BCL9L, BTNL8, BUD13, C1QTNF9B, C22orf31, C2orf80, C4orf17, C6orf15, CACNA1H, CAMK1G, CAPN10, CARMIL1, CATSPERH, CCDC144A, CCDC160, CCDC27, CCDC66, CD207, CD300A, CD300LF, CDC16, CDH12, CDH2, CDK10, CDKN2AIP, CELSR1, CEP164, CEP250, CEP55, CFAP54, CFAP74, CFB, CGN, CHD8, CHL1, CHRFAM7A, CHTF18, CLCA2, CLCN1, CLCNKB, CMPK2, CNGB1, COL18A1, CPO, CPS1, CR1, CRACD, CREB3L2, CRYGB, CSAG1, CSF2RB, CSF3R, CST5, CTBP2, CUX1, CWF19L1, CX3CR1, CYP11B2, CYP1B1, CYP21A2, CYP2A13, CYP2D6, CYP2E1, CYP4F11, DDHD2, DDX1, DDX43, DHCR7, DLC1, DMTF1, DNAH10, DNAH11, DNAH9, DNHD1, DOCK5, DPP6, DRC2, DSPP, DTX2, DUOX1, DYNC2I1, E4F1, EEF2K, EIF2AK4, EML6, ENGASE, ENPP3, ENTPD8, EP400, EPHA1, EPHA8, EPHX1, ERLEC1, FAHD2B, FAM111A, FAM120B, FAM149A, FAM161A, FAT2, FAT3, FBLN1, FBLN2, FBXO24, FCGR2A, FGD3, FILIP1, FLG, FMN1, FMO2, FOLR1, FRAS1, FRY, FSIP1, FUT2, FXYD5, GASK1A, GLI2, GM2A, GOLGA6L2, GPR85, GRID2, GRIK3, GUCA1C, GUCA2B, H6PD, HAVCR1, HHIPL2, HHLA1, HIF3A, HIVEP2, HK2, HLA-DRA, HMCN1, HP, HPS1, HSD17B4, IFT81, IGF2R, IGFN1, IGHMBP2, IGSF3, IL13, IL16, IL17RC, IL20RA, INVS, IRAK1BP1, ITGA8, ITPRID1, ITPRIPL1, JAKMIP3, KANK4, KCNA7, KCNAB2, KDM4E, KIAA1217, KIF1C, KIF23, KIF26A, KIF4A, KIF6, KLHL24, KLK3, KLRC3, KRT36, KRT7, KRTAP4-16, LCE1D, LILRA1, LILRA4, LILRB1, LILRB2, LILRB4, LPP, LRRC27, LRRC37A, LRRK1, MAGEA4, MAGED2, MASP2, MAST2, MCCC2, MCHR1, MED13, MERTK, MFSD6, MGA, MGAT1, MICALL2, MINDY4, MIOS, MOCOS, MORN1, MROH7, MRPL22, MRPS31, MSH3, MUC16, MUC17, MUC22, MUC4, MUC5B, MX1, MYBPC1, MYG1, MYO1H, NAPEPLD, NAT10, NBPF1, NBR1, NEB, NEBL, NECTIN2, NEIL2, NF1, NIN, NLRP13, NPC1, NPIPA7, NQO2, NRAP, NT5E, NUDT22, NUTM2E, OBSCN, ODF2, OGFR, OR10P1, OR14I1, OR1M1, OR2C1, OR2M3, OR2T12, OR2T3, OR4D10, OR4S1, OR52H1, OR52L1, OR5F1, OR5J2, OR6B2, OR6T1, OR8U1, PABPC1L, PARP3, PCDHA12, PCDHA8, PCDHB10, PCDHB15, PCK1, PCM1, PCNT, PCNX3, PDE2A, PDLIM2, PDZD2, PER3, PERM1, PGGHG, PHF11, PIWIL3, PKD1L2, PKDREJ, PKHD1L1, PLCB3, PLCB4, PLEC, PLEKHH1, PLOD1, PLXNA3, PLXNA4, PNPLA7, POGK, POLRMT, POSTN, POTEG, POTEH, POTEI, POU2F3, PPFIA1, PPP1R26, PRAMEF1, PRAMEF2, PRAMEF4, PRELID1, PREX2, PRKCZ, PRKD2, PRKX, PRMT2IP, PROSER1, PRR36, PRR5-ARHGAP8, PSG5, PSMD13, PTER, PTPN13, PTPN22, PTPN23, PTPRG, PTPRK, PYDC2, PYROXD2, QPRT, QRICH2, QSOX1, R3HCC1, RAD23B, RFX8, RGL4, RGS12, RGS3, RHBDD2, RIF1, RIPOR3, RNF17, RNF32, RNF5, RPGRIP1, RREB1, RYR3, SAA2, SAA4, SACK1H, SACM1L, SBK2, SBSPON, SCARB1, SCFD2, SCGB1C1, SCN5A, SCN9A, SDHAF4, SDK1, SDR9C7, SEC24B, SERPINB4, SHKBP1, SIGLEC5, SIRPA, SIRPG, SLC1A7, SLC2A9, SLC40A1, SLC45A1, SLC46A3, SLC5A12, SLC6A5, SLC8A3, SMCHD1, SMCO2, SMCO3, SMG7, SMG8, SNTG2, SP140L, SPANXN3, SPEG, SPINT1, SPMIP8, SPPL2C, SPTLC3, SRD5A1, SSX2IP, STPG1, STRC, SUCO, SUN1, SWAP70, SWT1, SYNE2, SYNJ1, TANC1, TAOK2, TATDN2, TBC1D10C, TBC1D2, TBC1D26, TBC1D31, TBC1D32, TCOF1, TEK, TEX101, THAP3, THEM5, THSD7B, TIE1, TLK2, TMCO4, TMED3, TMEM132C, TMTC4, TNFRSF17, TOGARAM2, TPM1, TRAF5, TRAPPC11, TRAPPC8, TRIM29, TRIM37, TRIOBP, TRIP4, TRPM1, TRPM2, TSC22D1, TSPYL2, TSSK2, TTC27, TTYH2, TUB, TUBA3D, TUBA3E, TUBGCP6, TXNDC2, TYW1, UBR4, UGT2B7, UGT8, UNC45A, USF3, UVSSA, VAMP8, VASN, VNN2, VPS11, VRK1, WDR11, WDR25, WDR38, WFS1, WHRN, WNK1, WSCD1, WWC1, WWP2, XAGE5, XRRA1, ZBED4, ZBTB35, ZFAT, ZFHX4, ZNF214, ZNF224, ZNF285, ZNF423, ZNF440, ZNF442, ZNF460, ZNF469, ZNF527, ZNF554, ZNF557, ZNF561, ZNF567, ZNF568, ZNF598, ZNF701, ZNF717, ZNF749, ZNF76, ZNF775, ZNF85, ZNF852, ZNF860, ZNF99, ZSCAN20
Column: NIHMS1587522-supplement-SuppTable8.xlsx-gnomAD_model_NGA-Unnamed_3
Caption: (MNVs), a newly emerging category of sequence variants associated with disease9,10 (also see: https://www.biorxiv.org/content/10.1101/573378v1) (**Supplementary Table 8**)

Genes (1268): A2ML1, ABAT, ABCA10, ABCA13, ABCA3, ABCA7, ABCA8, ABCB1, ACAP1, ACE, ACOT2, ACSM2A, ACSM5, ACTL9, ACVR2B, ADAM21, ADAM29, ADAMTS14, ADAMTS17, ADAMTS4, ADAMTSL1, ADCY10, ADGB, ADGRD1, ADGRE1, ADGRF3, ADGRF4, ADGRG6, ADGRL3, ADNP2, ADRA1A, AEBP1, AFP, AGBL1, AGFG1, AGO1, AGRN, AGT, AGTR1, AHNAK2, AIP, AK5, AKAP6, AKR1A1, AKR1B10, AKR1C1, AKR1C4, AKR1E2, AKR7A3, ALAS1, ALDH3B1, ALDH3B2, ALOX12, ALPK1, ALPK2, AMACR, AMY2A, ANK2, ANKLE1, ANKRD13B, ANKRD33, ANKRD34B, ANKRD36, ANO1, ANO2, ANO8, ANO9, ANXA10, AOC1, AP1M2, APBA3, APBB3, APOBEC3D, APOBR, APOH, AQP1, ARHGAP23, ARHGAP29, ARHGAP42, ARHGAP45, ARHGAP8, ARHGEF10, ARHGEF10L, ARHGEF16, ARHGEF18, ARHGEF25, ARHGEF28, ARHGEF38, ARID3A, ARL11, ARMC3, ARSG, ARVCF, ASAH2B, ASB1, ASB16, ASMTL, ASS1, ATAD3B, ATF6, ATG10, ATL2, ATP10B, ATP12A, ATP13A4, ATP1A4, ATP2B4, ATP4A, ATP5PB, ATP6AP1, ATP6V0A4, ATP8B2, ATRNL1, AURKB, AVL9, AXL, BACE1, BAIAP2L1, BANK1, BCAR1, BCL2L13, BCL9L, BDKRB2, BLTP3A, BMP2, BMP4, BRCA2, BRSK2, BST1, BTBD2, BTF3, BTN3A1, BTNL8, BTNL9, BUD13, C11orf96, C14orf180, C14orf39, C15orf40, C1QTNF9B, C22orf31, C22orf42, C2orf80, C4orf17, C4orf33, C6orf132, C6orf15, C8G, CABP7, CACNA1H, CAD, CAMK1G, CAND2, CAPN10, CAPN12, CAPN15, CAPN9, CARMIL1, CATSPERH, CCDC106, CCDC136, CCDC144A, CCDC154, CCDC160, CCDC27, CCDC40, CCDC57, CCDC66, CCDC71, CCDC78, CD109, CD163L1, CD1E, CD207, CD300A, CD300LF, CD5, CDC16, CDC7, CDH12, CDH13, CDH2, CDHR1, CDK10, CDKN2AIP, CELSR1, CEP164, CEP250, CEP295, CEP55, CEP68, CEP83, CEP97, CERS5, CES1, CES5A, CFAP44, CFAP53, CFAP54, CFAP74, CFB, CFHR1, CGN, CHD5, CHD8, CHL1, CHRFAM7A, CHRND, CHTF18, CIITA, CIMAP1D, CIMIP1, CLCA2, CLCN1, CLCNKB, CLEC12B, CLIP4, CMPK2, CMYA5, CNGB1, CNTN4, CNTNAP4, COASY, COBLL1, COG1, COL10A1, COL18A1, COL4A3, COL6A5, COPA, COQ5, COX10, CPA3, CPA5, CPAMD8, CPN2, CPO, CPS1, CPZ, CR1, CR1L, CRACD, CREB3L2, CRYGB, CSAG1, CSF2RB, CSF3R, CST5, CT47B1, CTBP2, CUBN, CUX1, CWF19L1, CX3CR1, CYBA, CYP11B2, CYP1B1, CYP21A2, CYP26B1, CYP2A13, CYP2A6, CYP2A7, CYP2D6, CYP2E1, CYP2F1, CYP4F11, DAAM1, DBH, DCHS2, DCP1A, DCP2, DDHD2, DDX1, DDX43, DDX60L, DEF8, DEFB108B, DGKZ, DHCR7, DLC1, DLEC1, DMBT1, DMKN, DMTF1, DNAAF8, DNAH1, DNAH10, DNAH11, DNAH9, DNAJC5G, DNALI1, DNHD1, DNPEP, DOCK1, DOCK2, DOCK5, DOK6, DOK7, DOP1B, DPF3, DPP6, DRC2, DRC4, DSG2, DSP, DSPP, DSTYK, DTX1, DTX2, DUOX1, DUOX2, DUS2, DYNC2H1, DYNC2I1, E4F1, EBLN1, EBLN2, ECHDC3, EEF1D, EEF2K, EGF, EHHADH, EHMT1, EIF2AK4, ELAPOR1, EMC1, EMILIN1, EML6, ENGASE, ENPP3, ENTPD8, EP400, EPHA1, EPHA8, EPHB3, EPHX1, EPM2A, EPX, ERBB4, ERLEC1, ERMARD, ERVV-2, ESPNL, ETS2, EVC, EVPL, EXOC3L4, EXPH5, FAABTP, FAHD2A, FAHD2B, FAM111A, FAM120B, FAM149A, FAM153A, FAM161A, FAM178B, FAM184B, FAM187B, FAM20A, FAM20C, FAT1, FAT2, FAT3, FBLN1, FBLN2, FBXO24, FCGR2A, FCHO1, FCRL5, FGD3, FGD5, FGF9, FGFBP2, FILIP1, FLG, FLNB, FMN1, FMO2, FOLR1, FOXJ3, FRAS1, FRMD4B, FRMD6, FRS3, FRY, FSIP1, FSIP2, FUT2, FXYD5, GARIN4, GASK1A, GCOM1, GGA3, GIMAP2, GLB1, GLI2, GLIS3, GM2A, GOLGA6L10, GOLGA6L19, GOLGA6L2, GOLGA8K, GOLGA8T, GON4L, GPATCH1, GPC1, GPR137C, GPR146, GPR15, GPR152, GPR158, GPR85, GPRIN2, GPRIN3, GRHPR, GRID2, GRIK3, GRIN2D, GRXCR1, GTF2H3, GUCA1C, GUCA2B, GUSB, GYG2, GZMM, H1-1, H2BC1, H6PD, HACL2, HAVCR1, HCN3, HCRTR1, HEATR1, HEG1, HEPH, HEXD, HHIPL2, HHLA1, HIF3A, HINFP, HIP1R, HIVEP1, HIVEP2, HIVEP3, HK2, HLA-DPA1, HLA-DQA1, HLA-DQB1, HLA-DRA, HLA-DRB5, HMCN1, HNRNPUL1, HP, HPS1, HPS3, HRC, HRH4, HRNR, HSD17B4, HTR3E, HVCN1, IER5, IFI30, IFI44L, IFNL2, IFNL4, IFT81, IGDCC3, IGF2R, IGFN1, IGHMBP2, IGSF10, IGSF22, IGSF3, IL10RA, IL13, IL16, IL17RC, IL17RE, IL20RA, INF2, INPP5B, INTU, INVS, IQCN, IRAK1BP1, ITGA8, ITGAV, ITIH1, ITIH4, ITPR3, ITPRID1, ITPRIPL1, IVL, JAK2, JAKMIP3, JAML, KANK4, KANSL1, KAT8, KCNA7, KCNAB2, KCNG4, KCNH8, KCNJ6, KCNV2, KDM4E, KIAA1217, KIAA1614, KIF16B, KIF1C, KIF23, KIF26A, KIF26B, KIF4A, KIF6, KIF7, KIFC2, KIR2DL1, KLHDC7B, KLHL24, KLK1, KLK10, KLK3, KLRC3, KMT2B, KRABD3, KRI1, KRT28, KRT36, KRT40, KRT6C, KRT7, KRT79, KRT84, KRTAP10-10, KRTAP10-11, KRTAP10-6, KRTAP4-12, KRTAP4-16, KRTAP9-4, LAMA5, LAMC3, LANCL2, LAYN, LCE1D, LCE1E, LCE2A, LDLRAD3, LDLRAP1, LEPR, LGALS9, LHPP, LILRA1, LILRA4, LILRA6, LILRB1, LILRB2, LILRB3, LILRB4, LLGL1, LMAN2, LONRF3, LOXL3, LPA, LPCAT1, LPP, LRCH1, LRRC27, LRRC37A, LRRFIP1, LRRK1, LRRN1, LRSAM1, LTBP1, LZTS2, MAB21L4, MAGEA4, MAGEA8, MAGEB16, MAGED2, MAK16, MAN2A2, MAP1S, MASP2, MAST1, MAST2, MC1R, MCCC2, MCHR1, MEAK7, MED13, MEFV, MERTK, METRNL, METTL25, METTL8, MFSD6, MGA, MGAT1, MIA2, MICALL2, MINDY4, MIOS, MME, MMEL1, MNDA, MOB2, MOCOS, MORN1, MOV10L1, MPND, MRGPRX3, MRGPRX4, MROH2B, MROH6, MROH7, MRPL22, MRPL3, MRPS31, MS4A4A, MSGN1, MSH3, MSH6, MTCL1, MTHFD2L, MTMR7, MTR, MTRF1L, MTUS1, MUC12, MUC16, MUC17, MUC2, MUC21, MUC22, MUC4, MUC5B, MUC6, MX1, MXRA5, MYBPC1, MYG1, MYH14, MYH8, MYO1C, MYO1H, MYO5C, MYO9B, MYZAP, NACA, NACAD, NAPEPLD, NAT10, NAT8, NAT9, NAXE, NBPF1, NBPF15, NBR1, NCKAP5, NDRG4, NEB, NEBL, NECTIN2, NEIL2, NEIL3, NET1, NF1, NFYC, NIBAN1, NID1, NIN, NLRC5, NLRP13, NME4, NMI, NOA1, NOL11, NOP14, NOP53, NOP58, NPC1, NPIPA7, NPIPB6, NQO2, NRAP, NRP1, NT5E, NTNG2, NUDT22, NUP153, NUP62, NUTM2E, OAF, OBSCN, ODF2, OGFOD3, OGFR, OMD, OR10A6, OR10AD1, OR10D3, OR10G4, OR10P1, OR13C5, OR14I1, OR1B1, OR1E2, OR1M1, OR1Q1, OR1S1, OR2A14, OR2AG1, OR2AG2, OR2C1, OR2F1, OR2J2, OR2L3, OR2L8, OR2M3, OR2T11, OR2T12, OR2T3, OR2T33, OR2T34, OR2T8, OR2V2, OR4C16, OR4C46, OR4D10, OR4E2, OR4L1, OR4Q3, OR4S1, OR51B2, OR51B5, OR51F1, OR52B6, OR52D1, OR52H1, OR52L1, OR52W1, OR5B12, OR5F1, OR5J2, OR5L1, OR6B2, OR6J1, OR6P1, OR6T1, OR7G3, OR8B4, OR8U1, OR8U3, OR9A2, OSGIN1, OSTF1, OVGP1, P2RX6, PABPC1L, PAK6, PALM2AKAP2, PAPLN, PARP1, PARP10, PARP15, PARP3, PARP4, PAX7, PCCA, PCDH12, PCDHA10, PCDHA11, PCDHA12, PCDHA8, PCDHA9, PCDHB10, PCDHB15, PCDHB5, PCDHGB1, PCK1, PCM1, PCNT, PCNX3, PDCD6IP, PDE2A, PDLIM2, PDLIM5, PDS5A, PDZD2, PER3, PERM1, PEX14, PEX2, PFKM, PFKP, PGGHG, PGLS, PHC1, PHF11, PIAS4, PIEZO1, PIF1, PIGQ, PIK3CG, PITRM1, PIWIL3, PIWIL4, PKD1L2, PKDREJ, PKHD1L1, PLBD1, PLCB1, PLCB3, PLCB4, PLCE1, PLCH1, PLD1, PLEC, PLEKHB1, PLEKHG4B, PLEKHH1, PLIN4, PLIN5, PLOD1, PLPBP, PLXNA1, PLXNA3, PLXNA4, PLXNC1, PLXND1, PNPLA5, PNPLA7, PODXL2, POGK, POLRMT, POSTN, POTEC, POTED, POTEG, POTEH, POTEI, POTEM, POU2F3, PPFIA1, PPM1J, PPP1R26, PPP1R3G, PRAMEF1, PRAMEF2, PRAMEF4, PRAMEF5, PRAP1, PRDM15, PRDM2, PRELID1, PREX2, PRIMPOL, PRKCZ, PRKD2, PRKX, PRMT2IP, PRODH, PROSER1, PROZ, PRR21, PRR35, PRR5-ARHGAP8, PRUNE2, PSAPL1, PSG11, PSG2, PSG3, PSG5, PSG6, PSMB9, PSMD13, PTER, PTPN13, PTPN22, PTPN23, PTPRB, PTPRG, PTPRH, PTPRK, PTPRS, PVRIG, PWP2, PYDC2, PYROXD2, QPRT, QRFPR, QRICH2, QSOX1, R3HCC1, R3HCC1L, R3HDM4, R3HDML, RAB17, RABEPK, RAD23B, RAG1, RANBP2, RARRES1, RASGRP3, RASGRP4, RAVER1, RBBP6, RBMXL3, RECK, REST, RET, RFPL3, RFX8, RGL3, RGL4, RGS11, RGS12, RGS3, RGSL1, RHBDD2, RIF1, RIMS1, RIN3, RIPK1, RIPOR3, RNF17, RNF213, RNF32, RNF40, RNF5, RPGRIP1, RPS24, RPSA2, RPTOR, RREB1, RRP1B, RSPO2, RTP4, RUFY4, RYR1, RYR3, SAA2, SAA4, SACK1B, SACK1H, SACM1L, SALL3, SBK2, SBSPON, SCAMP5, SCARB1, SCFD2, SCGB1C1, SCN5A, SCN9A, SCUBE1, SDCBP2, SDHAF4, SDK1, SDR9C7, SEC16A, SEC24B, SENP6, SERPINB11, SERPINB3, SERPINB4, SERPINB8, SETBP1, SEZ6, SF3B3, SFTPA1, SFTPD, SGPP2, SH3BP4, SH3BP5, SH3TC1, SHKBP1, SHROOM2, SIGLEC12, SIGLEC5, SIRPA, SIRPG, SIRT6, SLC10A2, SLC14A1, SLC15A2, SLC16A13, SLC16A6, SLC16A8, SLC17A9, SLC1A7, SLC22A12, SLC22A24, SLC25A26, SLC25A48, SLC28A1, SLC2A9, SLC34A2, SLC35E4, SLC39A4, SLC40A1, SLC44A2, SLC44A4, SLC45A1, SLC45A4, SLC46A3, SLC4A2, SLC5A12, SLC5A3, SLC6A11, SLC6A19, SLC6A5, SLC8A3, SLC9A3, SLIT3, SMCHD1, SMCO2, SMCO3, SMG7, SMG8, SMOX, SNTG2, SNX27, SNX29, SOCS5, SON, SORBS2, SP110, SP140L, SPANXD, SPANXN3, SPATA31A3, SPATA31D1, SPEG, SPINT1, SPMIP7, SPMIP8, SPPL2C, SPRN, SPRTN, SPTAN1, SPTBN2, SPTLC3, SRD5A1, SSBP4, SSTR5, SSX2IP, ST14, ST6GALNAC1, STAP1, STK32C, STPG1, STRC, STX1A, SUCO, SUN1, SWAP70, SWT1, SYNE1, SYNE2, SYNJ1, SYNM, SYT1, SYTL3, TACC3, TAF1B, TANC1, TAOK2, TAS2R9, TATDN2, TBC1D10C, TBC1D2, TBC1D26, TBC1D31, TBC1D32, TBC1D9B, TBX1, TCERG1, TCOF1, TECTA, TEK, TEKT2, TELO2, TEN1, TENM3, TENT5D, TEX101, TGFBRAP1, TGIF1, THAP3, THBS1, THEM5, THOC5, THSD7B, THTPA, TIE1, TLK2, TMCO4, TMED3, TMEM132C, TMEM161B, TMEM165, TMEM176A, TMEM198, TMEM221, TMEM233, TMEM25, TMEM259, TMEM26, TMEM270, TMEM43, TMEM63C, TMEM94, TMTC4, TNFRSF10D, TNFRSF17, TNFRSF19, TNFRSF6B, TNKS, TNR, TNS1, TOGARAM2, TPM1, TRAF5, TRAPPC11, TRAPPC8, TRHDE, TRIM29, TRIM37, TRIM50, TRIM64C, TRIM73, TRIM74, TRIOBP, TRIP4, TRMO, TRMT9B, TRNT1, TRPM1, TRPM2, TSC22D1, TSPO, TSPYL2, TSSK2, TTC23L, TTC27, TTN, TTYH2, TUB, TUBA3D, TUBA3E, TUBA8, TUBB3, TUBD1, TUBGCP6, TULP3, TULP4, TXNDC2, TYW1, UBASH3B, UBD, UBR4, UGT1A3, UGT1A4, UGT1A5, UGT1A8, UGT2B11, UGT2B7, UGT8, UNC45A, UNC5B, UNC5C, UNK, USF3, USP34, USP37, USP40, UVSSA, VAMP8, VASN, VCX2, VDR, VN1R2, VNN2, VPS11, VRK1, WDR11, WDR19, WDR25, WDR27, WDR38, WDR43, WDR81, WDR90, WFDC3, WFS1, WHRN, WNK1, WSCD1, WWC1, WWP2, XAGE5, XCL1, XRRA1, ZBED4, ZBTB35, ZBTB37, ZBTB47, ZBTB7B, ZC3H12C, ZFAT, ZFHX3, ZFHX4, ZFP2, ZFYVE28, ZKSCAN2, ZNF12, ZNF157, ZNF189, ZNF202, ZNF214, ZNF224, ZNF28, ZNF285, ZNF423, ZNF440, ZNF442, ZNF460, ZNF469, ZNF479, ZNF480, ZNF527, ZNF534, ZNF544, ZNF554, ZNF557, ZNF561, ZNF567, ZNF568, ZNF592, ZNF598, ZNF600, ZNF628, ZNF701, ZNF71, ZNF717, ZNF737, ZNF749, ZNF76, ZNF765, ZNF775, ZNF79, ZNF799, ZNF804A, ZNF808, ZNF85, ZNF850, ZNF852, ZNF860, ZNF99, ZSCAN20, ZSCAN4, ZSCAN5C, ZWINT, ZZEF1
Column: NIHMS1587522-supplement-SuppTable8.xlsx-gnomAD_model_NG-Unnamed_2
Caption: (MNVs), a newly emerging category of sequence variants associated with disease9,10 (also see: https://www.biorxiv.org/content/10.1101/573378v1) (**Supplementary Table 8**)

Paper: PMC7723518 (part 1 of 3)
